Paper: PMC11464513
Gene lists read by software from the paper's tables and supplementary files (Rummagene). Names were converted to human gene symbols, whatever the organism studied; row order is not kept.

Column: 41598_2024_63763_MOESM2_ESM.xlsx-rPA-Frenquencies_of_chromossomal_copy_number_alterations_in_rPA_1
Genes (19): NSD1, NPM1, ERCC5, TLX3, RANBP17, ITK, APC, EZR, PDGFRB, CD74, MYB, CARS1, ECT2L, TNFAIP3, EBF1, LMO1, LHFPL6, NUP98, RB1

Column: 41598_2024_63763_MOESM2_ESM.xlsx-CXPA-Frenquencies_of_chromossomal_copy_number_alterations_in_CXPA_1
Genes (58): GOPC, MAP2K4, FANCA, IL7R, FEV, TLX3, DICER1, EBF1, RANBP17, CBFB, JAK1, NPM1, ATIC, SS18, NSD1, NIN, CBFA2T3, TSHR, TRA, GPHN, ECT2L, NKX2-1, ACSL3, GAS7, PRDM1, TCL1A, AFDN, HERPUD1, LIFR, GOLGA5, CYLD, BCL2, NSD3, CDH1, KTN1, EZR, MALT1, PCM1, ZNF521, PDGFRB, IDH1, MAF, PAX3, ROS1, TNFAIP3, CEP43, ITK, HOOK3, TRIP11, MYB, CD74, CDH11, WRN, APC, CCNB1IP1, JUN, FGFR1, CREB1

Column: 41598_2024_63763_MOESM2_ESM.xlsx-CXPA-Frenquencies_of_chromossomal_copy_number_alterations_in_CXPA_2
Genes (96): COX6C, MUC1, TNFRSF14, SDHC, FCGR2B, WWTR1, GMPS, TSC2, BCL3, DAXX, MYH11, RECQL4, CBLB, HMGA1, MECOM, EXT1, NDRG1, TFPT, GATA2, CD79B, PALB2, FH, MDM4, BRCA2, RPL22, HLF, IL21R, ETV5, IL6ST, NTRK1, SOX2, ERCC2, CAMTA1, MYH9, AKT2, KLK2, IL7R, ZNF384, COL1A1, HEY1, BRIP1, H3-3A, CEBPA, PDE4DIP, CIITA, PLAG1, TPR, LPP, SLC45A3, SMARCB1, PDGFB, SOCS1, TNFRSF17, CHEK2, MSI2, RPN1, CIC, EP300, NSD3, TPM3, MN1, PBX1, FGFR1, NCOA2, BCL9, DEK, CCNE1, WRN, TFG, FUS, CCND2, PRDM16, LIFR, CHCHD7, PCM1, ETV6, TFRC, ABL2, PIK3CA, CREBBP, FOXL2, NF2, MLF1, EWSR1, ARNT, ELK4, TCEA1, MYC, FLT3, CDX2, EIF4A2, PPP2R1A, CLTC, HOOK3, CLTCL1, PRCC

Column: 41598_2024_63763_MOESM3_ESM.xlsx-Residual_PA-Unnamed_1
Genes (92): TRIM65, UBXN2B, SDHA, IRX1, ORMDL3, CYP7A1, NSMAF, SLC6A18, IRX4, FBF1, ERBB2, MED13, TOX, GGH, PXDNL, PGAP3, CSF3, MIEN1, CDK3, SLC12A7, BPNT2, STARD3, RB1CC1, CEP72, SLC6A19, ST18, YTHDF3, BRIP1, ASPH, AKT1, NEUROD2, TEN1, CLVS1, LPCAT1, SDCBP, NKAIN3, SLC9A3, INTS2, MRPL38, STX7, GRB7, TTPA, MRPL36, CCN2, TAAR9, BCL11B, TAAR2, CA8, TRIM47, PCMTD1, THEMIS, TCAP, LRRC14B, ENPP1, LRRC3C, NDUFS6, TAAR6, IKZF3, ALKAL1, ACOX1, MED24, AHRR, BRD9, CLPTM1L, IRX2, CCDC127, PSMD3, PNMT, SLC6A3, TERT, TRIP13, PLEKHG4B, TAAR5, IGH, SDC1, GSDMA, MOXD1, SNTG1, NKD2, PPP1R1B, CHD7, EXOC3, GSDMB, SDR16C5, TPPP, TAAR8, ARHGAP18, EVPL, RAB2A, ZDHHC11, LAMA2, FAM110B

Column: 41598_2024_63763_MOESM3_ESM.xlsx-Residual_PA-Unnamed_2
Genes (20): KL, STARD13, TMEM161B, GJB2, EEF1AKMT1, MBLAC2, GJA3, IFT88, HMGA2, ZMYM2, GJB6, LYSMD3, POLR3G, CETN3, IL17D, PSPC1, XPO4, MEF2C, CRYL1, ADGRV1

Column: 41598_2024_63763_MOESM3_ESM.xlsx-CXPA-Unnamed_1
Genes (8): ERBB2, CDC6, CDK12, SDC1, LASP1, IGFBP4, GRB7, MLLT6

Column: 41598_2024_63763_MOESM3_ESM.xlsx-CXPA-Unnamed_10
Genes (38): MARCHF9, CPSF6, DTX3, TSPAN31, AVIL, CTDSP2, MSRB3, EEF1AKMT3, BEST3, TSFM, METTL1, LRIG3, PIP4K2C, KCNMB4, ARHGEF25, FRS2, LEMD3, SAXO6, CCT2, CPM, CDK4, YEATS4, MDM2, CNOT2, RAP1B, RAB3IP, NUP107, PTPRB, AGAP2, B4GALNT1, OS9, ATP23, CYP27B1, WIF1, SLC35E3, LYZ, SLC16A7, HMGA2

Column: 41598_2024_63763_MOESM3_ESM.xlsx-CXPA-Unnamed_17
Genes (75): GLIPR1, ADAM18, TPH2, BAG4, YEATS4, CNOT2, HMGA2, FAABTP, KCNC2, RAB11FIP1, DDHD2, IDO1, CAND1, UNC5D, IL26, STAR, EIF4EBP1, LGR5, ADRB3, NSD3, ADGRA2, GLIPR1L2, TSPAN8, TM2D2, LETM2, RAB21, IDO2, TMBIM4, ERLIN2, NUP107, HELB, FRS2, TACC1, BEST3, ASH2L, PTPRR, PTPRB, CPSF6, TBC1D15, CCT2, IL22, ADAM9, IRAK3, GRIP1, PLPBP, PLPP5, GOT1L1, SLC35E3, LYZ, KRR1, IFNG, CPM, LSM1, ADAM2, FGFR1, RAP1B, HTRA4, GLIPR1L1, ADAM32, CAPS2, PLEKHA2, TRHDE, THAP2, RAB3IP, LLPH, BRF2, KCNU1, MDM2, ZFC3H1, ZNF703, DYRK2, LRRC10, ATXN7L3B, KCNMB4, SAXO6

Column: 41598_2024_63763_MOESM3_ESM.xlsx-CXPA-Unnamed_18
Genes (75): PIWIL4, ANGPTL5, NFIX, ENDOD1, KDM4D, CEP295, CNTN5, MAML2, CEP57, CWC15, MED17, MMP3, GADD45GIP1, SLC36A4, YAP1, SRSF8, TMEM123, FAT3, FUT4, CFAP300, PGR, CEP126, TRPC6, DCUN1D5, BKGD, VSTM5, KDM4E, LYL1, EFNA5, MMP13, GPR83, DAND5, IER2, GCDH, FAM76B, MMP20, STX10, BIRC3, TAF1D, NACC1, AMOTL1, CALR, MMP1, PANX1, IZUMO1R, MMP10, BIRC2, TRMT1, DYNC2H1, MTNR1B, MMP7, C11orf97, CCDC82, MRE11, FARSA, KLF1, ANKRD49, MAST1, DNASE2, RAD23A, ARHGAP42, SERPINB3, HEPHL1, DDI1, MMP8, DEUP1, JRKL, SESN3, CACNA1A, MTMR2, SMCO4, SYCE2, PDGFD, MMP12, MMP27

Column: 41598_2024_63763_MOESM3_ESM.xlsx-Repeat_genes-Unnamed_0
Genes (18): BEST3, CNTN5, RAB3IP, PTPRB, CPSF6, KCNMB4, HMGA2, CCT2, LYZ, MDM2, SLC35E3, NUP107, FRS2, SAXO6, CNOT2, RAP1B, CPM, YEATS4
